Paper: PMC6755424
Source: Rummagene, which extracts columns of genes from supplementary tables. Genes are given as human symbols even where the study used another organism, and not in the table's order.

Column: etm-18-04-2867.nxml--Gene_symbol
Caption: The results of differentially expressed mRNA related to osteoblast differentiation, are displayed in **Table I**  Differentially expressed mRNA related to osteoblast differentiation (fold change of 1.3 or greater, log2 normalized read counts ≥4 were selected)WNT11ALPLBMP4SHOX2RUNX2TWIST1NOGSMOPTHLHIFT80ITGA11WNT3SNAI2PENKPHBLIMD1RSL1D1GLI2SMAD3FBLSNAI1SYNCRIPFASNFHL2MYBBP1ACHRDFZD1ALYREFGTPBP4DDX21CBFBMSX2AMELXSEMA7ASOX8
Genes (20): BMP2 DNAJC13 PTHLH IGFBP3 EPHA2 NOG SNAI2 HDAC4 NF1 CHRD SOX8 SNAI1 GLI2 SEMA7A JUNB ALPL SMAD3 PENK HSPE1 AMELX

Column: etm-18-04-2867.nxml--Gene_symbol_1
Genes (29): MYBBP1A IGFBP3 ALYREF DDX21 WNT3 CBFB SMAD3 SHOX2 FHL2 SYNCRIP WNT11 GTPBP4 IGFBP5 TMSB4Y BMP4 CREB3L1 SNAI2 BMP3 HSPE1 SEMA7A MSX2 LRRC17 AMELX ALPL FASN RUNX2 SOX8 RSL1D1 FZD1

Column: etm-18-04-2867.nxml--Gene_symbol_2
Genes (24): TMSB4Y HDAC4 AMELX JUNB SHOX2 SEMA7A SOX8 SNAI2 FBL VCAN PTH1R DNAJC13 ALPL EPHA2 BMP3 MEF2D BMP4 LRRC17 NF1 SNAI1 BMP2 IFT80 NOG WNT11

Column: etm-18-04-2867.nxml--Gene_symbol_3
Genes (35): ALPL SEMA7A GLI2 WNT3 SHOX2 PENK FBL RUNX2 WNT11 IFT80 SYNCRIP AMELX SNAI1 BMP4 MYBBP1A FHL2 DDX21 SMO ALYREF FZD1 PHB1 RSL1D1 CHRD LIMD1 ITGA11 SOX8 FASN MSX2 PTHLH SNAI2 GTPBP4 NOG SMAD3 CBFB TWIST1
